Paper: PMC3016263
Source: Rummagene, which extracts columns of genes from supplementary tables. Genes are given as human symbols even where the study used another organism, and not in the table's order.

Column: 1741-7015-8-87.nxml--Gene
Caption: survive multiple testing correction with the most significant CpG site with a FDR of 0.1**4**  Results from the replication cohortUBASH3ATRIM3CTSZHIPK3CDH5CREB3L3
Genes (6): CREB3L3 TRIM3 CDH5 UBASH3A HIPK3 CTSZ
